Paper: PMC4465641
Gene lists read by software from the paper's tables and supplementary files (Rummagene). Names were converted to human gene symbols, whatever the organism studied; row order is not kept.

Column: pcbi.1004325.s002.xlsx-Sheet1-Legend
Caption: events (ISE). We found peptide evidence for 282 different ISEs from the 246 genes (**S2 Table**)  Genes for which alternative isoforms were identified.(XLSX)  Click here for additional data file
Genes (243): ACOX1 ACP1 ACTN1 ACTN4 ADAR ADD1 AFDN ANK2 ANK3 ANXA6 AP1B1 AP2A2 API5 ARFGAP3 ARFIP1 ARHGDIA ARK2N ARMC10 ASPH ATE1 ATF7IP ATL1 ATP2B1 ATP2B4 BACC1 BRAF BTF3L4 CA6 CALD1 CALU CAMSAP3 CAPZB CASK CASP8 CAST CBFB CD46 CDC42 CDK13 CDKN2A CHTF8 CLASP1 CLINT1 CLIP2 CLTB CNBP CNOT1 COL5A1 COL6A2 COL6A3 CP CRMP1 CTBP1 CUX1 DBNL DCTN1 DDX39B DDX46 DFFA DLGAP5 DMD DMTN DNAJC5 DNM1 DNM2 DST DUT DYNC1I2 EEF1D EIF2B4 EIF4G1 EPB41L1 EPB41L3 ESYT1 FBLN1 FLAD1 FLII FLNA FMN1 FMNL3 FMR1 FN1 FOXP1 FUBP1 FYN G3BP2 G6PD GANAB GLS GNAO1 GSN HBS1L HCFC1 HM13 HMGA1 HNRNPC HNRNPD HNRNPH3 HNRNPK HNRNPR HNRNPU IKBIP ILF3 IMMT IMPDH2 ITGA6 ITGA7 ITIH4 ITPR1 KHK KIF1B KIF23 KLC1 KNG1 KTN1 LAMP2 LDB3 LMNA LSM14B LSR MACROH2A1 MAP4 MAP4K4 MAPK14 MAPT MASP1 MAT2B MATN2 MAZ MBNL1 MELTF MFF MKI67 MOCS2 MPRIP MPZL1 MRPL43 MXRA7 MYEF2 MYH11 MYL6 MYO1B NAA50 NASP NEBL NECTIN2 NEDD4L NHERF2 NOLC1 NPM1 NSFL1C NUDT4 NUMA1 OGT P4HA1 P4HA2 PALLD PALM PCBP2 PDLIM3 PDLIM5 PES1 PFN2 PHF1 PHF6 PKM PLCD1 PLEC PMS1 PNKD POLDIP3 POSTN PPHLN1 PPIP5K2 PPP1R12A PPP1R12B PPP3CA PRKG1 PSMD4 PTBP2 PTPA PUF60 PUM1 RABGAP1L RAP1GDS1 RBM10 RBM23 RBM26 RBM7 RBPMS RELCH REPS1 RTN1 RTN3 RTN4 RUFY3 SBSN SCAMP3 SDCBP SEC16A SERBP1 SERPINB13 SF1 SIRPB1 SLC25A3 SLC4A4 SMARCA4 SNAP25 SORBS1 SORBS2 SPAG9 SPP1 SPTAN1 SPTBN1 STRN3 STX16 STXBP1 SUGT1 SYNCRIP SYNJ1 SYNM TAOK2 TIAL1 TMPO TNC TOR1AIP1 TPM1 TPM2 TPM3 TPM4 TRIM33 TSC22D1 TSC22D3 TSTD1 TTN UBQLN1 VAPA VDAC3 YBX3 ZC3HAV1 ZMYND8 ZNF185 ZNF451

Column: pcbi.1004325.s002.xlsx-Sheet1-Unnamed_1
Caption: events (ISE). We found peptide evidence for 282 different ISEs from the 246 genes (**S2 Table**)  Genes for which alternative isoforms were identified.(XLSX)  Click here for additional data file
Genes (244): ACOX1 ACP1 ACTN1 ACTN4 ADAR ADD1 AFDN ANK2 ANK3 ANXA6 AP1B1 AP2A2 API5 ARFGAP3 ARFIP1 ARHGDIA ARK2N ARMC10 ASPH ATE1 ATF7IP ATL1 ATP2B1 ATP2B4 BACC1 BRAF BTF3L4 CA6 CALD1 CALU CAMSAP3 CAPZB CASK CASP8 CAST CBFB CD46 CDC42 CDK13 CDKN2A CHTF8 CLASP1 CLINT1 CLIP2 CLTB CNBP CNOT1 COL5A1 COL6A2 COL6A3 CP CRMP1 CTBP1 CUX1 DBNL DCTN1 DDX39B DDX46 DFFA DLGAP5 DMD DMTN DNAJC5 DNM1 DNM2 DST DUT DYNC1I2 EEF1D EIF2B4 EIF4G1 EPB41L1 EPB41L3 ESYT1 FBLN1 FLAD1 FLII FLNA FMN1 FMNL3 FMR1 FN1 FOXP1 FUBP1 FYN G3BP2 G6PD GANAB GLS GNAO1 GSN HBS1L HCFC1 HDGFL2 HM13 HMGA1 HNRNPC HNRNPD HNRNPH3 HNRNPK HNRNPR HNRNPU IKBIP ILF3 IMMT IMPDH2 ITGA6 ITGA7 ITIH4 ITPR1 KHK KIF1B KIF23 KLC1 KNG1 KTN1 LAMP2 LDB3 LMNA LSM14B LSR MACROH2A1 MAP4 MAP4K4 MAPK14 MAPT MASP1 MAT2B MATN2 MAZ MBNL1 MELTF MFF MKI67 MOCS2 MPRIP MPZL1 MRPL43 MXRA7 MYEF2 MYH11 MYL6 MYO1B NAA50 NASP NEBL NECTIN2 NEDD4L NHERF2 NOLC1 NPM1 NSFL1C NUDT4 NUMA1 OGT P4HA1 P4HA2 PALLD PALM PCBP2 PDLIM3 PDLIM5 PES1 PFN2 PHF1 PHF6 PKM PLCD1 PLEC PMS1 PNKD POLDIP3 POSTN PPHLN1 PPIP5K2 PPP1R12A PPP1R12B PPP3CA PRKG1 PSMD4 PTBP2 PTPA PUF60 PUM1 RABGAP1L RAP1GDS1 RBM10 RBM23 RBM26 RBM7 RBPMS RELCH REPS1 RTN1 RTN3 RTN4 RUFY3 SBSN SCAMP3 SDCBP SEC16A SERBP1 SERPINB13 SF1 SIRPB1 SLC25A3 SLC4A4 SMARCA4 SNAP25 SORBS1 SORBS2 SPAG9 SPP1 SPTAN1 SPTBN1 STRN3 STX16 STXBP1 SUGT1 SYNCRIP SYNJ1 SYNM TAOK2 TIAL1 TMPO TNC TOR1AIP1 TPM1 TPM2 TPM3 TPM4 TRIM33 TSC22D1 TSC22D3 TSTD1 TTN UBQLN1 VAPA VDAC3 YBX3 ZC3HAV1 ZMYND8 ZNF185 ZNF451
